Paper: PMC11599368 (part 4 of 4)
Source: Rummagene, which extracts columns of genes from supplementary tables. Genes are given as human symbols even where the study used another organism, and not in the table's order.

Column: 401_2024_2831_MOESM4_ESM.xlsx-10_-_Raw_Scores_Yu-GTR
Genes (1849): AATF, ABL1, ADNP, ADNP2, AEBP2, AFF1, AFF2, AFF3, AFF4, AHCTF1, AHR, AHRR, AIP, AIRE, AKNA, ALX1, ALX3, ALX4, ANKRD1, ANKRD30A, APBB1, APC, APEX1, AR, ARGFX, ARID1A, ARID1B, ARID2, ARID3A, ARID3B, ARID4A, ARID4B, ARID5A, ARID5B, ARL6IP5, ARNT, ARNT2, ARX, ASCL1, ASCL2, ASCL5, ASH1L, ASXL1, ATF1, ATF2, ATF3, ATF4, ATF5, ATF6, ATF6B, ATF7, ATM, ATMIN, ATOH7, ATOH8, ATRX, BACH1, BACH2, BARD1, BARHL1, BARX1, BARX2, BATF, BATF2, BATF3, BAZ2A, BAZ2B, BBX, BCL11A, BCL11B, BCL3, BCL6, BCL6B, BCLAF1, BDP1, BHLHE22, BHLHE40, BHLHE41, BIN1, BLZF1, BMAL1, BMAL2, BMP4, BMP6, BNC1, BNC2, BPTF, BRCA1, BRCA2, BRD7, BRIP1, BRPF1, BSX, BTAF1, BTF3, BTG2, BUB3, CAMTA1, CAMTA2, CAPN15, CARF, CARHSP1, CASZ1, CBFA2T3, CBFB, CBX6, CBX7, CBX8, CC2D1A, CCDC88A, CCND1, CD7, CDC5L, CDCA7L, CDIP1, CDX2, CEBPA, CEBPB, CEBPD, CEBPE, CEBPG, CEBPZ, CENPA, CENPS, CENPT, CENPX, CHD1, CHD4, CHD7, CHD8, CIC, CIITA, CITED2, CIZ1, CLOCK, CNBP, CNOT3, CNOT7, CNOT8, COP1, COPS5, CPEB1, CRABP2, CREB1, CREB3, CREB3L1, CREB3L2, CREB3L4, CREB5, CREBBP, CREBL2, CREBRF, CREBZF, CREG1, CREM, CRTC1, CRX, CRY1, CSDC2, CSDE1, CSF1, CSF2, CSRNP1, CSRNP2, CSRNP3, CTBP1, CTCF, CTCFL, CTF1, CTNNB1, CTNNBIP1, CTR9, CUX1, CUX2, DAB2, DACH1, DACH2, DAXX, DBP, DBX2, DDB1, DDB2, DDIT3, DDX5, DDX54, DEAF1, DEDD, DEK, DENND4A, DLX1, DLX2, DLX3, DLX4, DLX5, DLX6, DMAP1, DMBX1, DMP1, DMRT1, DMRT2, DMRT3, DMRTA1, DMRTA2, DMRTB1, DMRTC2, DMTF1, DNAJC1, DNAJC2, DNMT1, DNMT3A, DNMT3B, DNMT3L, DOT1L, DR1, DRAP1, DTX1, DUXA, E2F1, E2F2, E2F3, E2F4, E2F5, E2F6, E2F7, E2F8, E4F1, EAF1, EAPP, EBF1, EBF2, EBF3, EBF4, ECD, EDN1, EED, EGF, EGR1, EGR2, EGR3, EGR4, EHF, EHMT1, EHMT2, EIF2AK2, ELF1, ELF2, ELF3, ELF4, ELF5, ELK1, ELK3, ELK4, ELL, ELL3, ELP2, ELP3, EMX1, EMX2, EN1, EN2, ENO1, EOMES, EP300, EPAS1, EPC1, EPO, EPOR, ERCC2, ERF, ERG, ESR1, ESR2, ESRRA, ESRRB, ESRRG, ETS1, ETS2, ETV1, ETV2, ETV3, ETV3L, ETV4, ETV5, ETV6, ETV7, EVX1, EWSR1, EYA1, EYA2, EZH1, EZH2, FEV, FEZF1, FHL2, FIZ1, FLI1, FMR1, FOS, FOSB, FOSL1, FOSL2, FOXA1, FOXA2, FOXA3, FOXC1, FOXD1, FOXD2, FOXD3, FOXD4L1, FOXD4L5, FOXD4L6, FOXE1, FOXF1, FOXF2, FOXG1, FOXJ1, FOXJ2, FOXJ3, FOXK1, FOXK2, FOXL2, FOXM1, FOXN2, FOXN3, FOXN4, FOXO1, FOXO3, FOXO4, FOXO6, FOXP1, FOXP2, FOXP3, FOXP4, FOXQ1, FOXR1, FOXS1, FUBP1, FUBP3, FUS, GABPA, GABPB1, GABPB2, GATA2, GATA3, GATA4, GATA5, GATA6, GATAD1, GATAD2A, GATAD2B, GBX2, GCFC2, GCGR, GCM1, GCM2, GFI1, GFI1B, GLI1, GLI2, GLI3, GLI4, GLIS1, GLIS2, GLIS3, GLMP, GMEB1, GMEB2, GNRH1, GON4L, GPBP1, GPBP1L1, GRHL1, GRHL2, GRHL3, GRIN1, GSC, GSX1, GSX2, GTF2A1, GTF2A2, GTF2B, GTF2F1, GTF2H1, GTF2I, GTF2IRD1, GTF2IRD2, GTF2IRD2B, GTF3A, GZF1, HAND2, HAVCR2, HAX1, HBP1, HCFC1, HCLS1, HDAC1, HDAC10, HDAC11, HDAC2, HDAC3, HDAC4, HDAC5, HDAC7, HDAC9, HDGF, HDX, HELT, HES1, HES2, HES4, HES5, HES6, HES7, HESX1, HEXIM1, HEY1, HEY2, HEYL, HGF, HHEX, HIC1, HIC2, HIF1A, HIF3A, HINFP, HIPK2, HIRA, HIVEP1, HIVEP2, HIVEP3, HLF, HLTF, HLX, HMBOX1, HMG20A, HMG20B, HMGA1, HMGA2, HMGB1, HMGB2, HMGB3, HMGB4, HMGN1, HMGN3, HMGXB3, HMGXB4, HMX1, HNF1B, HNF4A, HNF4G, HNRNPD, HNRNPK, HNRNPR, HOMEZ, HOPX, HOXA1, HOXA10, HOXA11, HOXA13, HOXA2, HOXA3, HOXA4, HOXA5, HOXA6, HOXA7, HOXA9, HOXB13, HOXB2, HOXB3, HOXB4, HOXB5, HOXB6, HOXB7, HOXB8, HOXB9, HOXC10, HOXC11, HOXC13, HOXC4, HOXC5, HOXC6, HOXC8, HOXC9, HOXD1, HOXD10, HOXD11, HOXD13, HOXD3, HOXD4, HOXD8, HOXD9, HR, HSF1, HSF2, HSF4, HSF5, HSPB1, HTATIP2, ID1, ID2, ID3, ID4, IFI16, IFIH1, IKBKB, IKZF1, IKZF2, IKZF3, IKZF4, IKZF5, IL10, IL17A, ILF2, ILF3, ILK, ING1, ING2, ING4, INSM1, INSM2, IRF1, IRF2, IRF3, IRF4, IRF5, IRF6, IRF7, IRF8, IRF9, IRX1, IRX2, IRX3, IRX4, IRX5, IRX6, ISL1, ISL2, JARID2, JAZF1, JDP2, JMJD1C, JUN, JUNB, JUND, KAT2B, KAT5, KAT6A, KCNIP3, KDM2A, KDM4B, KDM4C, KDM6B, KEAP1, KHDRBS1, KHSRP, KIAA1549, KLF1, KLF10, KLF11, KLF12, KLF13, KLF15, KLF16, KLF17, KLF2, KLF3, KLF4, KLF5, KLF6, KLF7, KLF8, KLF9, KMT2C, KPNA2, KRABD5, L3MBTL1, L3MBTL3, L3MBTL4, LBX2, LCOR, LCORL, LDB1, LDB2, LEF1, LEUTX, LHX1, LHX2, LHX3, LHX6, LHX9, LIMD1, LIN28A, LIN28B, LITAF, LMO2, LMO3, LMO4, LMO7, LMX1A, LMX1B, LRRFIP1, LRRFIP2, LTF, LYAR, LYL1, MAEL, MAF, MAF1, MAFB, MAFF, MAFG, MAFK, MAL, MAML1, MAP3K7, MAPK1, MAPK14, MAX, MAZ, MBD1, MBD2, MBD3, MBD4, MBTPS2, MCM2, MCM3, MCM5, MCM6, MDM2, MDM4, MECOM, MECP2, MED1, MED15, MED23, MED6, MED8, MEF2A, MEF2C, MEF2D, MEIOSIN, MEIS1, MEIS2, MEIS3, MEN1, MEOX1, MEOX2, MESP1, MGA, MIDEAS, MIER1, MIER2, MIER3, MIS18BP1, MITF, MIXL1, MKRN2, MKX, MLLT10, MLLT3, MLX, MLXIP, MLXIPL, MMP9, MNT, MNX1, MRTFA, MSC, MSX1, MSX2, MTA1, MTA2, MTA3, MTF1, MTF2, MXD1, MXD3, MXD4, MXI1, MYB, MYBBP1A, MYBL1, MYBL2, MYC, MYCL, MYCN, MYEF2, MYNN, MYRF, MYRFL, MYSM1, MYT1, MYT1L, MZF1, NAB1, NAB2, NANOG, NANOGNB, NCOA1, NCOA2, NCOA3, NCOA4, NCOA5, NCOA6, NCOR1, NCOR2, NDN, NELFB, NELFCD, NEUROD1, NEUROD2, NEUROD4, NEUROD6, NEUROG1, NEUROG2, NEUROG3, NF1, NFAT5, NFATC1, NFATC2, NFATC2IP, NFATC3, NFATC4, NFE2, NFE2L1, NFE2L2, NFE2L3, NFIA, NFIB, NFIC, NFIL3, NFIX, NFKB1, NFKB2, NFKBIA, NFKBIB, NFKBIZ, NFRKB, NFX1, NFXL1, NFYA, NFYB, NFYC, NHLH1, NHLH2, NKRF, NME2, NOBOX, NONO, NOTCH1, NOTCH2, NOTCH3, NOTCH4, NPAS1, NPAS2, NPAS3, NPAS4, NPM1, NR0B1, NR0B2, NR1D1, NR1D2, NR1H2, NR1H3, NR1H4, NR1I2, NR1I3, NR2C1, NR2C2, NR2E1, NR2E3, NR2F1, NR2F2, NR2F6, NR3C1, NR3C2, NR4A1, NR4A2, NR4A3, NR5A2, NR6A1, NRF1, NRIP1, NRL, NSD2, NUPR1, OLIG1, OLIG2, ONECUT1, ONECUT2, OSR1, OSR2, OTP, OTX1, OTX2, OVOL1, OVOL2, OVOL3, PA2G4, PARP1, PARP12, PATZ1, PAWR, PAX1, PAX3, PAX4, PAX5, PAX6, PAX7, PAX8, PAX9, PAXBP1, PBRM1, PBX1, PBX2, PBX3, PBX4, PCBD1, PCBP2, PCGF2, PDCD11, PDX1, PEG3, PELP1, PER1, PER2, PGR, PHB1, PHB2, PHF10, PHF12, PHF2, PHF8, PHOX2B, PHTF1, PIAS1, PIAS2, PIAS3, PIAS4, PIR, PITX1, PITX2, PKNOX1, PKNOX2, PLAG1, PLAGL1, PLAGL2, PLEK, PLSCR1, PML, PMS1, PNN, POLR1A, POLR1H, POU2AF1, POU2F1, POU2F2, POU2F3, POU3F1, POU3F2, POU3F3, POU3F4, POU4F1, POU4F2, POU5F1, POU6F1, POU6F2, PPARA, PPARD, PPARG, PPARGC1A, PPARGC1B, PRDM1, PRDM10, PRDM11, PRDM12, PRDM13, PRDM14, PRDM15, PRDM16, PRDM2, PRDM4, PRDM5, PRDM6, PRDM8, PREB, PRL, PROX1, PROX2, PRRX1, PRRX2, PTHLH, PTMA, PTTG1, PURA, PURB, PURG, PWP1, PYGO2, RAD51, RAF1, RAG1, RALA, RARA, RARB, RARG, RAX, RB1, RB1CC1, RBAK, RBBP7, RBCK1, RBL1, RBL2, RBMX, RBPJ, RCOR1, RCOR2, RCOR3, REL, RELA, RELB, REPIN1, RERE, REST, RFX1, RFX2, RFX3, RFX4, RFX5, RFX6, RFX7, RFX8, RFXANK, RFXAP, RHOXF1, RIGI, RIT1, RLF, RNF14, RNF2, RORA, RORB, RORC, RPS6KA5, RREB1, RUNX1, RUNX1T1, RUNX2, RUNX3, RUVBL1, RUVBL2, RXRA, RXRB, RXRG, SALL1, SALL2, SALL3, SALL4, SATB1, SATB2, SCAND1, SCD5, SCRT1, SCRT2, SCX, SEC14L2, SERTAD1, SETBP1, SETDB1, SETDB2, SF1, SFPQ, SHH, SHOX2, SIM1, SIM2, SIN3A, SIN3B, SIRT1, SIRT2, SIRT3, SIRT5, SIX1, SIX2, SIX3, SIX4, SIX5, SIX6, SKI, SKIL, SLA2, SLC2A4RG, SMAD1, SMAD2, SMAD3, SMAD4, SMAD5, SMAD6, SMAD7, SMAD9, SMARCA1, SMARCA2, SMARCA4, SMARCA5, SMARCAL1, SMARCB1, SMARCC1, SMARCC2, SMARCD1, SMARCE1, SMG6, SMURF1, SMURF2, SMYD1, SNAI1, SNAI2, SNAI3, SNAPC4, SND1, SNIP1, SNW1, SOHLH2, SON, SOX1, SOX10, SOX11, SOX12, SOX13, SOX15, SOX17, SOX18, SOX2, SOX21, SOX3, SOX30, SOX4, SOX5, SOX6, SOX7, SOX8, SOX9, SP1, SP100, SP110, SP140, SP140L, SP2, SP3, SP4, SP5, SP6, SP7, SP8, SPDEF, SPEN, SPI1, SPIB, SRCAP, SREBF1, SREBF2, SRF, SRRT, SRSF1, SRY, SSB, SSRP1, ST18, STAT1, STAT2, STAT3, STAT4, STAT5A, STAT5B, STAT6, SUB1, SUFU, SUGP1, SUPT3H, SUZ12, SYT1, TADA2A, TADA2B, TAF1, TAF12, TAF4, TAF4B, TAF5, TAF9, TAL1, TAL2, TARDBP, TAX1BP1, TBC1D22A, TBL1X, TBP, TBPL1, TBR1, TBX1, TBX15, TBX18, TBX19, TBX2, TBX21, TBX3, TBX4, TBX5, TBX6, TCF12, TCF15, TCF19, TCF20, TCF21, TCF24, TCF25, TCF3, TCF4, TCF7, TCF7L1, TCF7L2, TCFL5, TEAD1, TEAD2, TEAD3, TEAD4, TEF, TERB1, TERF1, TERF2, TET2, TFAM, TFAP2A, TFAP2B, TFAP2C, TFAP2D, TFAP2E, TFAP4, TFB1M, TFCP2, TFCP2L1, TFDP1, TFDP2, TFDP3, TFE3, TFEB, TFEC, TFPT, TGFB1, TGFB1I1, TGIF1, TGIF2, THAP1, THAP10, THAP11, THAP12, THAP2, THAP3, THAP4, THAP5, THAP6, THAP7, THAP8, THAP9, THRA, THRAP3, THRB, THYN1, TIAL1, TLE2, TLE3, TLE5, TLR4, TLX1, TLX2, TLX3, TMF1, TNF, TNFAIP3, TOB1, TOP2B, TOX, TOX2, TOX3, TOX4, TP53, TP53BP1, TP63, TP73, TRAF6, TRERF1, TRIB3, TRIM13, TRIM16, TRIM22, TRIM24, TRIM25, TRIM28, TRIM32, TRIP6, TRPS1, TRRAP, TSC22D1, TSC22D2, TSC22D3, TSC22D4, TSG101, TSHZ1, TSHZ2, TSHZ3, TTF1, TTF2, TUB, TULP2, TULP3, TULP4, TWIST1, TWIST2, UBE2K, UBP1, UBTF, UHRF1, UPF1, UPF2, URI1, USF1, USF2, USF3, VAX1, VAX2, VDR, VENTX, VEZF1, VHL, VSX1, VSX2, WDHD1, WDR5, WIZ, WNT5A, WT1, WWP1, WWTR1, XBP1, XPA, XPC, XRCC5, XRCC6, YBX1, YBX2, YBX3, YEATS4, YY1, YY2, ZBED1, ZBED2, ZBED3, ZBED4, ZBED5, ZBED6, ZBTB1, ZBTB10, ZBTB11, ZBTB12, ZBTB14, ZBTB16, ZBTB17, ZBTB18, ZBTB2, ZBTB20, ZBTB21, ZBTB22, ZBTB24, ZBTB25, ZBTB26, ZBTB3, ZBTB32, ZBTB33, ZBTB34, ZBTB35, ZBTB37, ZBTB38, ZBTB39, ZBTB4, ZBTB40, ZBTB41, ZBTB42, ZBTB43, ZBTB44, ZBTB45, ZBTB46, ZBTB47, ZBTB48, ZBTB49, ZBTB5, ZBTB6, ZBTB7A, ZBTB7B, ZBTB7C, ZBTB8A, ZBTB8B, ZEB1, ZEB2, ZFAT, ZFHX2, ZFHX3, ZFHX4, ZFP1, ZFP14, ZFP2, ZFP28, ZFP3, ZFP30, ZFP36, ZFP36L1, ZFP36L2, ZFP37, ZFP41, ZFP57, ZFP62, ZFP64, ZFP69, ZFP69B, ZFP82, ZFP90, ZFP91, ZFPM1, ZFPM2, ZFX, ZFY, ZGLP1, ZGPAT, ZHX1, ZHX2, ZHX3, ZIC1, ZIC2, ZIC3, ZIC4, ZIC5, ZIK1, ZIM2, ZKSCAN1, ZKSCAN2, ZKSCAN3, ZKSCAN4, ZKSCAN5, ZKSCAN7, ZKSCAN8, ZMAT1, ZMAT3, ZMIZ1, ZMIZ2, ZMYND11, ZNF10, ZNF100, ZNF101, ZNF107, ZNF112, ZNF114, ZNF117, ZNF12, ZNF121, ZNF124, ZNF132, ZNF133, ZNF134, ZNF135, ZNF136, ZNF138, ZNF14, ZNF140, ZNF141, ZNF142, ZNF143, ZNF146, ZNF148, ZNF154, ZNF155, ZNF157, ZNF16, ZNF160, ZNF165, ZNF169, ZNF17, ZNF174, ZNF175, ZNF18, ZNF180, ZNF181, ZNF182, ZNF184, ZNF189, ZNF19, ZNF195, ZNF197, ZNF2, ZNF200, ZNF202, ZNF205, ZNF207, ZNF208, ZNF211, ZNF212, ZNF213, ZNF214, ZNF215, ZNF217, ZNF219, ZNF22, ZNF221, ZNF222, ZNF223, ZNF224, ZNF225, ZNF226, ZNF227, ZNF229, ZNF23, ZNF230, ZNF232, ZNF233, ZNF234, ZNF235, ZNF236, ZNF239, ZNF24, ZNF248, ZNF25, ZNF250, ZNF251, ZNF253, ZNF254, ZNF256, ZNF257, ZNF26, ZNF260, ZNF263, ZNF264, ZNF266, ZNF267, ZNF268, ZNF273, ZNF274, ZNF275, ZNF276, ZNF277, ZNF28, ZNF280A, ZNF280B, ZNF280C, ZNF280D, ZNF281, ZNF282, ZNF283, ZNF284, ZNF285, ZNF286A, ZNF287, ZNF292, ZNF296, ZNF3, ZNF30, ZNF300, ZNF302, ZNF304, ZNF311, ZNF316, ZNF317, ZNF318, ZNF319, ZNF32, ZNF320, ZNF322, ZNF324, ZNF324B, ZNF326, ZNF329, ZNF331, ZNF333, ZNF334, ZNF335, ZNF337, ZNF33A, ZNF33B, ZNF34, ZNF341, ZNF343, ZNF345, ZNF347, ZNF35, ZNF350, ZNF354A, ZNF354B, ZNF354C, ZNF358, ZNF362, ZNF366, ZNF367, ZNF37A, ZNF382, ZNF383, ZNF384, ZNF385A, ZNF385B, ZNF391, ZNF394, ZNF395, ZNF396, ZNF397, ZNF398, ZNF404, ZNF407, ZNF408, ZNF41, ZNF410, ZNF414, ZNF415, ZNF416, ZNF417, ZNF418, ZNF419, ZNF420, ZNF423, ZNF425, ZNF426, ZNF429, ZNF43, ZNF430, ZNF431, ZNF432, ZNF433, ZNF436, ZNF438, ZNF439, ZNF44, ZNF440, ZNF441, ZNF442, ZNF443, ZNF444, ZNF445, ZNF446, ZNF449, ZNF45, ZNF454, ZNF460, ZNF461, ZNF462, ZNF467, ZNF468, ZNF469, ZNF470, ZNF471, ZNF473, ZNF48, ZNF480, ZNF483, ZNF484, ZNF485, ZNF486, ZNF487, ZNF488, ZNF490, ZNF491, ZNF492, ZNF493, ZNF496, ZNF497, ZNF500, ZNF501, ZNF502, ZNF503, ZNF506, ZNF507, ZNF510, ZNF511, ZNF512, ZNF512B, ZNF513, ZNF514, ZNF516, ZNF517, ZNF518A, ZNF518B, ZNF519, ZNF521, ZNF524, ZNF525, ZNF526, ZNF527, ZNF528, ZNF529, ZNF530, ZNF532, ZNF534, ZNF536, ZNF540, ZNF541, ZNF543, ZNF544, ZNF546, ZNF547, ZNF548, ZNF549, ZNF550, ZNF551, ZNF552, ZNF554, ZNF555, ZNF556, ZNF557, ZNF558, ZNF559, ZNF560, ZNF561, ZNF562, ZNF563, ZNF564, ZNF565, ZNF566, ZNF567, ZNF568, ZNF569, ZNF57, ZNF570, ZNF571, ZNF572, ZNF573, ZNF574, ZNF575, ZNF576, ZNF577, ZNF578, ZNF579, ZNF580, ZNF581, ZNF582, ZNF583, ZNF584, ZNF585A, ZNF585B, ZNF586, ZNF587, ZNF587B, ZNF589, ZNF592, ZNF594, ZNF595, ZNF596, ZNF597, ZNF599, ZNF600, ZNF605, ZNF606, ZNF607, ZNF608, ZNF609, ZNF610, ZNF611, ZNF613, ZNF614, ZNF615, ZNF616, ZNF618, ZNF619, ZNF620, ZNF621, ZNF622, ZNF623, ZNF624, ZNF625, ZNF626, ZNF627, ZNF628, ZNF629, ZNF630, ZNF639, ZNF641, ZNF644, ZNF646, ZNF649, ZNF652, ZNF653, ZNF654, ZNF655, ZNF658, ZNF660, ZNF662, ZNF664, ZNF665, ZNF667, ZNF668, ZNF669, ZNF670, ZNF671, ZNF672, ZNF674, ZNF675, ZNF676, ZNF677, ZNF678, ZNF679, ZNF680, ZNF681, ZNF682, ZNF683, ZNF684, ZNF687, ZNF688, ZNF689, ZNF69, ZNF691, ZNF692, ZNF695, ZNF696, ZNF697, ZNF699, ZNF7, ZNF70, ZNF700, ZNF701, ZNF704, ZNF705A, ZNF706, ZNF707, ZNF708, ZNF709, ZNF71, ZNF710, ZNF711, ZNF713, ZNF714, ZNF716, ZNF717, ZNF718, ZNF721, ZNF724, ZNF726, ZNF727, ZNF729, ZNF730, ZNF736, ZNF737, ZNF74, ZNF740, ZNF746, ZNF747, ZNF749, ZNF750, ZNF75A, ZNF75D, ZNF76, ZNF761, ZNF763, ZNF764, ZNF765, ZNF766, ZNF768, ZNF77, ZNF770, ZNF771, ZNF772, ZNF773, ZNF774, ZNF775, ZNF776, ZNF777, ZNF778, ZNF780A, ZNF780B, ZNF782, ZNF783, ZNF784, ZNF785, ZNF786, ZNF787, ZNF789, ZNF79, ZNF790, ZNF791, ZNF792, ZNF793, ZNF799, ZNF8, ZNF80, ZNF800, ZNF805, ZNF808, ZNF81, ZNF813, ZNF814, ZNF816, ZNF821, ZNF823, ZNF827, ZNF829, ZNF83, ZNF831, ZNF835, ZNF836, ZNF837, ZNF84, ZNF841, ZNF844, ZNF845, ZNF846, ZNF85, ZNF850, ZNF852, ZNF853, ZNF860, ZNF865, ZNF875, ZNF878, ZNF879, ZNF880, ZNF883, ZNF888, ZNF891, ZNF90, ZNF91, ZNF92, ZNF93, ZNF98, ZNF99, ZNFX1, ZSCAN1, ZSCAN10, ZSCAN12, ZSCAN16, ZSCAN18, ZSCAN2, ZSCAN20, ZSCAN21, ZSCAN22, ZSCAN23, ZSCAN25, ZSCAN26, ZSCAN29, ZSCAN30, ZSCAN31, ZSCAN32, ZSCAN4, ZSCAN5A, ZSCAN9, ZXDA, ZXDB, ZXDC, ZZZ3

Column: 401_2024_2831_MOESM6_ESM.xlsx-2_-_human_programs_IH-IH_1
Genes (98): ANLN, ARHGAP11A, ARHGEF39, ASF1B, ASPM, AURKA, AURKB, BIRC5, BUB1, BUB1B, CCNA2, CCNB1, CCNB2, CCNF, CDC20, CDCA2, CDCA3, CDCA5, CDCA8, CDK1, CDKN3, CENPA, CENPE, CENPF, CENPM, CENPN, CENPU, CEP55, CIT, CKAP2L, CKS1B, CLSPN, DEPDC1, DEPDC1B, DIAPH3, DLGAP5, E2F8, ECT2, ESCO2, FAM111B, FANCI, FOXM1, GTSE1, H1-5, H2AZ1, HJURP, HMMR, KIF11, KIF14, KIF15, KIF20A, KIF23, KIF2C, KIF4A, KIFC1, KNL1, MAD2L1, MELK, MKI67, MND1, MTFR2, MXD3, NCAPG, NCAPG2, NCAPH, NDC80, NEK2, NUF2, NUSAP1, PARPBP, PCLAF, PKMYT1, PLK1, POC1A, POLQ, PRC1, RACGAP1, RAD51AP1, RRM2, SGO1, SGO2, SHCBP1, SKA1, SKA3, SPAG5, SPC24, SPC25, STIL, TCF19, TK1, TOP2A, TPX2, TROAP, TTK, TUBB, TYMS, UBE2C, ZWINT

Column: 401_2024_2831_MOESM6_ESM.xlsx-2_-_human_programs_IH-IH_2
Genes (69): ADAM8, ADM, ADSS1, AK4, ALDOC, ANG, ANGPTL4, BNIP3, BNIP3L, CD109, COL27A1, COXFA4L3, CSTB, EGLN3, ENO2, ERO1A, FAM162A, FGF11, FNIP2, FTH1, FTL, GAPDH, GBE1, GPI, GPNMB, GPR146, HILPDA, HK2, HMOX1, INSIG2, LDHA, LGALS3, MGAT1, MIF, MT1G, MT1H, MXI1, NDRG1, NMB, NUPR1, OTOA, P4HA1, P4HA2, PFKFB4, PGK1, PLIN2, PLOD2, RAB42, RALA, RNASE4, RRAGD, S100A10, SCD, SERINC2, SLAMF9, SLC2A1, SLC2A3, SLC6A8, SLCO4A1, SPAG4, SQSTM1, TESK2, TMEM140, TMEM45A, TNS1, VCAN, VIM, ZNF385A, ZNF395

Column: 401_2024_2831_MOESM6_ESM.xlsx-2_-_human_programs_IH-IH_3
Genes (90): ACAP1, APOBEC3H, BCL11B, CAMK4, CCDC88C, CCL5, CD2, CD247, CD27, CD3D, CD3E, CD3G, CD40LG, CD5, CD52, CD6, CD7, CD8A, CD8B, CD96, CLIC3, CST7, CTSW, CXCR3, CXCR6, ETS1, GATA3, GPR171, GPR174, GRAP2, GZMA, GZMB, GZMH, GZMK, GZMM, ICOS, IFITM1, IFNG, IKZF3, IL2RB, IL2RG, IL32, IL7R, ITGA1, ITK, ITM2A, KLRB1, KLRD1, KLRG1, LAT, LBH, LCK, LTB, NCOR2, NKG7, OXNAD1, P2RY10, PLEKHF1, PRF1, PTGER2, PYHIN1, RASGRP1, RGL4, RORA, RUNX3, SAMD3, SCML4, SH2D1A, SH2D2A, SIT1, SKAP1, SLA2, SLAMF6, SLC38A1, SLFN12L, SOCS1, SPOCK2, SPON2, STAT4, SYNE2, SYTL1, TBC1D10C, TC2N, THEMIS, TIGIT, TRAT1, TUBA4A, XCL2, ZAP70, ZNF683

Column: 401_2024_2831_MOESM6_ESM.xlsx-2_-_human_programs_IH-IH_4
Genes (32): BTG2, CCL3, CCL3L1, CCL4, CCL4L2, CD83, CYB5D1, DNAJA4, DNAJB1, DUSP1, EGR1, EGR2, EGR3, FOS, FOSB, GADD45B, HSP90AA1, HSP90AB1, IER2, IER3, IL1B, JUN, KDM6B, KLF6, NR4A1, NR4A2, NR4A3, OTUD1, PPP1R15A, PTGS2, RHOB, TNF

Column: 401_2024_2831_MOESM6_ESM.xlsx-2_-_human_programs_IH-IH_5
Genes (53): ALDH1L2, ARF4, CALR, CANX, CCPG1, CHPF, COPE, CRELD2, DAD1, DNAJB9, DNAJC1, ERLEC1, FCRLA, FICD, FKBP11, FKBP2, HM13, HSP90B1, HSPA13, HSPA5, KDELR2, KDELR3, LMAN1, MANF, MEI1, NUCB2, OSTC, PDIA3, PDIA4, PDIA5, PDIA6, PLPP5, PPIB, RABAC1, SDF2L1, SEC11C, SEC61B, SEL1L, SELENOS, SERP1, SPAG4, SPCS2, SPCS3, SSR2, SSR3, SSR4, SYVN1, TMED2, TMEM258, TMEM45A, TRAM1, TXNDC15, VWA5A

Column: 401_2024_2831_MOESM6_ESM.xlsx-2_-_human_programs_IH-IH_6
Genes (116): ADAR, APOL1, APOL6, BATF2, BST2, CCR1, CHMP5, CMPK2, CNP, CXCL10, DDX60, DDX60L, DHX58, DRAP1, DTX3L, DYNLT1, EIF2AK2, ENDOD1, EPSTI1, ETV7, FBXO6, GBP1, GBP4, GCH1, GMPR, HELZ2, HERC5, HERC6, HESX1, IFI16, IFI27, IFI35, IFI44, IFI44L, IFI6, IFIH1, IFIT1, IFIT2, IFIT3, IFIT5, IFITM1, IFITM3, IL15RA, IL27, IL4I1, IRF7, IRF9, ISG15, ISG20, JUP, LAP3, LGALS3BP, LGALS9, LY6E, MCOLN2, MOV10, MX1, MX2, MYD88, NAPA, NEXN, NMI, NT5C3A, OAS1, OAS2, OAS3, OASL, P2RY6, PARP12, PARP14, PARP9, PHF11, PLSCR1, PML, PNPT1, PPM1K, PSMB9, PSME2, RAB8A, RABGAP1L, RIGI, RNF213, RSAD2, RTCB, RTP4, SAMD4A, SAMD9, SAMD9L, SECTM1, SERPING1, SHFL, SIGLEC1, SP110, SP140, SPATS2L, SSB, STAT1, STAT2, STIMATE, TAP1, TNFSF10, TNFSF13B, TOR1B, TRIM21, TRIM22, TRIM5, TYMP, UBE2L6, UNC93B1, USP18, VAMP5, WARS1, XAF1, XRN1, ZBP1, ZNFX1

Column: 401_2024_2831_MOESM6_ESM.xlsx-2_-_human_programs_IH-IH_7
Genes (69): AGFG1, AP1S2, APOBEC3A, AREG, ASGR1, ASGR2, BST1, C1orf162, CCR2, CD1D, CD300E, CD36, CD55, CD93, CDA, CDC42EP2, CEACAM4, CFP, CLEC12A, CLEC4E, COTL1, CRISPLD2, CSTA, EREG, FCN1, FGR, FPR2, FRY, GPBAR1, H3-3A, IL1R2, IRAK3, LGALS2, LILRA5, LILRB2, LILRB3, LRRK2, LTA4H, LYZ, MCEMP1, MEFV, MEGF9, MNDA, MPEG1, MXD1, NAMPT, NCF2, NLRP12, NRGN, PID1, QPCT, RAB3D, RBP7, RETN, S100A12, S100A6, S100A8, S100A9, SECTM1, SGMS2, SLC25A37, SNAI1, STXBP2, THBS1, TIMP1, TKT, TLR8, VCAN, ZDHHC20

Column: 401_2024_2831_MOESM6_ESM.xlsx-2_-_human_programs_IH-IH_8
Genes (79): A2M, ACSM5, AKR1B1, ALDH1A1, ALDH2, AOAH, APOC2, APOE, ARL5A, AXL, C1QA, C1QB, C1QC, C3, CD302, CD74, CLEC4E, CPM, CPVL, CSGALNACT1, CST3, CTSH, CTSS, CTTNBP2, DNASE2, DPEP2, DRAM2, EBI3, FCGR1A, FCGR3A, FCGRT, FGL2, FOLR2, FPR1, FUCA1, GPR155, GPR34, HERPUD1, HLA-DMA, HLA-DMB, HLA-DOA, HLA-DPA1, HLA-DPB1, HLA-DQA1, HLA-DQB1, HLA-DRA, HLA-DRB1, HLA-DRB5, IGF1, IL18, ISCU, ITM2B, LILRB4, MS4A6A, MS4A7, NPC2, OLFML3, PADI2, PDK4, PLD4, SCIMP, SCIN, SELENOP, SERPINF1, SH3BGRL, SIGLEC10, SLC40A1, SLC46A3, SRGAP1, TLR5, TM6SF1, TMEM119, TMEM176A, TMEM176B, TNFSF13, TNFSF13B, TREM2, VSIG4, ZMYND15

Column: 401_2024_2831_MOESM6_ESM.xlsx-2_-_human_programs_IH-IH_9
Genes (63): ACP5, ADAMDEC1, ALDH1A1, ANKRD29, B3GNT8, CCL18, CD109, CD36, CD68, CES1, CHCHD6, COLEC12, CR1, CSTB, CTSB, CTSD, CTSZ, CYP27A1, DHDH, DNAJC5B, DYSF, EPAS1, FTL, FUCA1, GCHFR, GM2A, GPNMB, GRN, HEXA, HEXB, HS3ST2, HSD17B14, HTRA4, KLHDC8B, LAMP1, LGALS3, LGMN, LIPA, MGLL, NCEH1, NR1H3, NUPR1, OTOA, PKD2L1, PLA2G7, PLD3, PSAP, RAB42, RBP1, RMDN3, SCD, SDS, SEMA3C, SIGLEC1, SMPDL3A, SNTB1, ST14, TBC1D2, TCN2, TMEM26, TMEM37, TSPAN4, VAT1

Column: 401_2024_2831_MOESM6_ESM.xlsx-2_-_human_programs_IH-IH_10
Genes (77): ADGRL3, APC2, ASCL1, ASIC1, ATP1B2, BCHE, BEST3, CADM4, CDH2, CHL1, CNTN1, COL9A3, CORO2B, CRMP1, CSPG5, CSRNP3, CTXN1, DENND2A, DPP6, DSEL, ELAVL3, FAM181B, FGF14, FIBIN, FJX1, FOXG1, FREM2, GLDC, GPR37L1, GRIA2, GRIA3, HEPN1, KCNQ2, KLHL4, LINGO1, LRATD1, LRRC4B, LRRN1, LRRTM3, LSAMP, LUZP2, MAP2, MDFI, MEOX2, MMP16, NES, NFIB, NLGN1, NLGN3, NLGN4X, NOVA1, NPAS3, NRXN1, OLIG2, PCDH17, PCDHGC3, PDGFRA, PDZD2, POU3F2, RFX4, RHOJ, ROBO2, SCG3, SCG5, SCN3A, SERPINE2, SEZ6L, SLC35F1, SMOC1, SNTG1, SOX2, SOX8, TCEAL7, TMEM59L, TSPAN7, ZFHX4, ZNF462
